Paper: PMC6559286
Gene lists read by software from the paper's tables and supplementary files (Rummagene). Names were converted to human gene symbols, whatever the organism studied; row order is not kept.

Column: Table_4.csv--Unnamed_6
Caption: then assembled and 104 DEGs were detected (FC > 2 and FDR < 0.01) (**Supplemental Table 4**)  Click here for additional data file
Genes (74): ABCA1, ABO, AGR2, AIF1, AKR1C1, ANKRD1, ANXA13, ARG1, ATP6V1B1, ATP6V1G3, C1QA, C1QC, CAMK2D, CAV1, CAVIN2, CDKN2D, CIDEB, CLU, CPT1A, CRABP2, CXCL2, CXCR4, DDX60, ESM1, FAM25A, FLVCR2, GALNT6, GGT1, GLIPR1, GLS, GPA33, GPX1, HSD11B1, HSH2D, ID1, IFI44L, IFI6, IFIT2, IFIT3, IRF7, ISG15, KLK14, KRT6A, LGALS3BP, LRP3, LYZ, MX1, NMB, PADI1, PLAT, PLIN2, PRR15L, RGS4, RIGI, RPS17, S100A9, SCD, SERPINE1, SLC1A6, SLC5A1, SLC5A3, SLC9A4, SREBF1, TAGLN, THBS1, TM7SF2, TPM4, TREX1, TRIM29, UBA7, UBE2L6, UGT8, USP18, VGLL3

Column: fimmu-10-01221.nxml--Gene_name
Caption: crosstalk networks were then evaluated and are shown in Figure 6B and listed in **Table 6**  Correlation analysis between differentially expressed mRNAs and lncRNAsMUM1X7MUM1X12GAMTANKRD27X3FBXO16RGS6ZFP493ANKRD17ODAM
Genes (18): CAPN3, CD1D, CD79A, DRD1, FGL2, HAPLN1, ITM2A, MPEG1, OLFML2B, PALM2AKAP2, RLN2, SELP, SIGIRR, SLC2A4, SLC3A1, THBS1, VSIG4, ZFP37

Column: fimmu-10-01221.nxml--Annotation
Genes (5): ANKRD17, FBXO16, GAMT, ODAM, RGS6

Column: Table_7.xlsx-Sheet2-symbol
Caption: DElncRNA isoforms were then evaluated and 109 isoforms were detected (**Supplemental Table 7**)  Click here for additional data file
Genes (13): ANKRD17, ANKRD27, CCN1, CISD3, FAM114A1, FBXO16, GAMT, MAP6D1, ODAM, PARP2, PTAFR, RGS6, SNAI1
